Paper: PMC6924122
Source: Rummagene, which extracts columns of genes from supplementary tables. Genes are given as human symbols even where the study used another organism, and not in the table's order.

Column: ol-19-01-0406.nxml--Correlated_gene
Caption: were positively correlated with FNDC3B and 9 co-expressed genes were negatively correlated with FNDC3B (**Table I**)  Co-expressed genes associated with fibronectin type III domain containing 3BNCEH1B4GALT1CALULAMC1ITGB1MCFD2TMED7COPB2SKILUGGT1TMEM263HSPA5SEC62SUSD1PLOD2TEAD1LMAN1HSP90B1FKBP14ITGB3CCDC50KIRREL1LPPSLC39A14NCKAP5LATP13A3EXT2LAMB1SLC33A1TTYH3FSTL1SSR3IKBIPSERPINH1PDIA6TMEM30APLOD1PLBD2AGRNGNSZNF281SLC41A2ADAM9TGFBR2HIF1ASTC1DNAJC10ITGAVGANABPAPSS2RAB43TGOLN2TMEM39AITFG1BICC1ZBTB38ERLEC1SEC24DHSPA13LATS2MPDZLAMC2OSMRRAI14HSPG2PDIA4ITGA1CMTM6SURF4TNS3CPDOSBPL10CD276GALNT1CKAP4GPX8NEDD9TGFB2PARVANUDT8NOL12TIMM13ENDOGCOQ4VPS28CYC1COMTD1NDUFS7
Genes (88): ADAM9, AGRN, ATP13A3, B4GALT1, BICC1, CALU, CCDC50, CD276, CDC50A, CKAP4, CMTM6, COMTD1, COPB2, COQ4, CPD, CYC1, DNAJC10, ENDOG, ERLEC1, EXT2, FKBP14, FSTL1, GALNT1, GANAB, GNS, GPX8, HIF1A, HSP90B1, HSPA13, HSPA5, HSPG2, IKBIP, ITFG1, ITGA1, ITGAV, ITGB1, ITGB3, KIRREL1, LAMB1, LAMC1, LAMC2, LATS2, LMAN1, LPP, MCFD2, MPDZ, NCEH1, NCKAP5L, NDUFS7, NEDD9, NOL12, NUDT8, OSBPL10, OSMR, PAPSS2, PARVA, PDIA4, PDIA6, PLBD2, PLOD1, PLOD2, RAB43, RAI14, SEC24D, SEC62, SERPINH1, SKIL, SLC33A1, SLC39A14, SLC41A2, SSR3, STC1, SURF4, SUSD1, TEAD1, TGFB2, TGFBR2, TGOLN2, TIMM13, TMED7, TMEM263, TMEM39A, TNS3, TTYH3, UGGT1, VPS28, ZBTB38, ZNF281
